Paper: PMC7703460
Gene lists read by software from the paper's tables and supplementary files (Rummagene). Names were converted to human gene symbols, whatever the organism studied; row order is not kept.

Column: autopsy-10-2-e2020170.nxml--Unnamed_0
Caption: An extensive panel of immunohistochemical markers was done (**Table 1**)  Panel of Immunochemistry markers and their expression in the tumor cellsCD45CD3CD5CD7CD20CD4CD8PAX5CD68CD56TdTMPOCD117CD15CD30ALKPanCK
Genes (13): ALK CD4 CD5 CD68 CD7 CD8A FUT4 KIT MPO NCAM1 PAX5 PTPRC TNFRSF8
